Paper: PMC7073129
Source: Rummagene, which extracts columns of genes from supplementary tables. Genes are given as human symbols even where the study used another organism, and not in the table's order.

Column: ijms-21-01444.nxml--Gene
Caption: in cells on Day 0 directly after monolayer culture. Primer sequences are shown in **Table 2**  List of primers. Genes are abbreviated according to the NCBI gene databaseVPS29PSMB4REEP5MMP13COL1A1COL2A1COL10A1
Genes (7): COL10A1 COL1A1 COL2A1 MMP13 PSMB4 REEP5 VPS29
